Gene lists read by software from the paper's tables and supplementary files (Rummagene). Names were converted to human gene symbols, whatever the organism studied; row order is not kept.

Genes (7): UGT1A1, UGT1A3, UGT1A4, UGT1A6, UGT1A7, UGT2B4, UGT2B7
Column: JTM2023-5044451.nxml--Genes
Caption: ALT >5 ULN [21]. The primary characteristics of the included studies are shown in **Table 1**  Characteristics of the included studiesUGT1A1UGT1A3UGT1A4UGT1A6UGT1A7UGT2B4UGT2B7

Paper: PMC10586897
